Gene lists read by software from the paper's tables and supplementary files (Rummagene). Names were converted to human gene symbols, whatever the organism studied; row order is not kept.

Genes (8): BMP2, BMP4, ICAM1, MMP2, MMP9, RUNX2, SNAI1, SOX9
Column: v1.xml--Gene

Paper: PMC9437633
